Paper: PMC6470136
Gene lists read by software from the paper's tables and supplementary files (Rummagene). Names were converted to human gene symbols, whatever the organism studied; row order is not kept.

Column: 41531_2019_76_MOESM6_ESM.xlsx-MAGMA_FilteredResults-Gene
Caption: Data Set 5
Genes (76): ACTR3B, BCKDK, BCL7C, BST1, CCDC158, CLN8, CMPK2, CPLX1, CTF1, DCUN1D1, DGKQ, DPM3, DYRK1A, EFNA1, EFNA3, EFNA4, ELOVL7, ERCC8, FAM47E, FAM47E-STBD1, FBRS, FBXL19, FBXL5, FGFRL1, GAK, GTF3C2, HSD3B7, IDUA, IGSF9B, ITPKB, KAT8, KLHL7, LRRK2, MAPT, MCCC1, MED12L, MMRN1, NCOR1, NDUFAF2, NSF, NUCKS1, OR1E1, OR3A3, ORAI3, P2RY12, PCGF3, PPME1, PRSS53, RAB29, RIT2, SCARB2, SETD1A, SH3GL2, SLC26A1, SLC2A13, SLC41A1, SLC45A3, SLC50A1, SNCA, SRCAP, STH, STK39, STX1B, STX4, TMEM163, TMEM175, TRIM46, TTC19, VKORC1, WNT3, YPEL1, ZBED11, ZNF629, ZNF646, ZNF668, ZSWIM7

Column: 41531_2019_76_MOESM6_ESM.xlsx-Coloc_Genes-Gene
Caption: Data Set 5
Genes (16): CAMLG, CD38, CTSB, FRA10AC1, GPNMB, GPR180, HSD3B7, MAPT, MED13, NMD3, NT5C2, NUDT14, RAB29, TMED5, TMEM163, ZFYVE16

Column: 41531_2019_76_MOESM6_ESM.xlsx-All_Genes-Gene
Caption: Data Set 5
Genes (88): ACTR3B, BCKDK, BCL7C, BST1, CAMLG, CCDC158, CD38, CLN8, CMPK2, CPLX1, CTF1, CTSB, DCUN1D1, DGKQ, DPM3, DYRK1A, EFNA1, EFNA3, EFNA4, ELOVL7, ERCC8, FAM47E, FAM47E-STBD1, FBRS, FBXL19, FBXL5, FGFRL1, FRA10AC1, GAK, GPNMB, GPR180, GTF3C2, HSD3B7, IDUA, IGSF9B, ITPKB, KAT8, KLHL7, LRRK2, MAPT, MCCC1, MED12L, MED13, MMRN1, NCOR1, NDUFAF2, NMD3, NSF, NT5C2, NUCKS1, NUDT14, OR1E1, OR3A3, ORAI3, P2RY12, PCGF3, PPME1, PRSS53, RAB29, RIT2, SCARB2, SETD1A, SH3GL2, SLC26A1, SLC2A13, SLC41A1, SLC45A3, SLC50A1, SNCA, SRCAP, STH, STK39, STX1B, STX4, TMED5, TMEM163, TMEM175, TRIM46, TTC19, VKORC1, WNT3, YPEL1, ZBED11, ZFYVE16, ZNF629, ZNF646, ZNF668, ZSWIM7

Column: 41531_2019_76_MOESM7_ESM.xlsx-GeneLists-Autophagy
Caption: Data Set 6
Genes (241): ABL1, ACBD5, AMBRA1, ANXA7, ARSB, ATG10, ATG101, ATG12, ATG13, ATG14, ATG16L1, ATG16L2, ATG2A, ATG2B, ATG3, ATG4B, ATG4C, ATG4D, ATG5, ATG7, ATG9A, ATG9B, ATP13A2, ATP5IF1, BECN1, BECN2, BNIP1, BNIP3, C19orf12, C9orf72, CALCOCO2, CDC37, CHMP2A, CHMP2B, CHMP3, CHMP4A, CHMP4B, CHMP4C, CHMP6, CISD2, CLEC16A, CLN3, CTSD, DAP, DAPK2, DRAM1, DRAM2, DYNLL1, DYNLL2, EI24, ELAPOR1, ENTPD4, EPG5, FBXO7, FIS1, FNBP1L, FOXO1, FTH1, FTL, FYCO1, GABARAPL1, GABARAPL2, HAP1, HGS, HMGB1, HSP90AA1, HSPA8, HTT, IFI16, IL1B, ILRUN, IRGM, ITGB4, LAMP1, LAMTOR1, LAMTOR2, LAMTOR3, LGALS8, LIX1, LIX1L, LRRK2, LRSAM1, MAP1LC3A, MAP1LC3B, MAP1LC3B2, MAP1LC3C, MAP1S, MARK2, MCOLN1, MEFV, MFN1, MFN2, MLST8, MTERF3, MTMR14, MTMR3, MTOR, NBR1, NCOA4, NHLRC1, NPC1, NRBF2, OPTN, ORAI1, OSBPL7, PACS2, PARK7, PEG3, PHF23, PIK3C2B, PIK3C3, PIK3CB, PIK3R4, PINK1, PIP4K2A, PIP4K2B, PIP4K2C, PLEKHM1, PPARGC1A, PRKAA1, PRKAA2, PRKAB1, PRKAB2, PRKAG1, PRKAG2, PRKAG3, PRKN, PSEN1, PTPN22, RAB12, RAB1A, RAB1B, RAB23, RAB24, RAB33B, RAB7A, RALB, RB1CC1, RETREG1, RGS19, RHEB, RNF185, RNF41, RPN2, RPS27A, RPTOR, RRAGA, RRAGC, RRAGD, RUBCN, S100A8, S100A9, SESN2, SH3GLB1, SIRT2, SMURF1, SNAP29, SNAPIN, SNF8, SNX14, SPATA18, SQSTM1, STAM, STAM2, STK11, STX12, STX17, TBC1D12, TBC1D14, TBC1D17, TBC1D5, TCIRG1, TECPR1, TECPR2, TFEB, TICAM1, TIGAR, TM9SF1, TMBIM6, TMEM208, TMEM59, TMEM74, TOLLIP, TOMM20, TOMM22, TOMM40, TOMM5, TOMM6, TOMM7, TOMM70, TP53INP1, TP53INP2, TRAPPC8, TRIM17, TRIM21, TRIM5, TSG101, UBA52, UBB, UBC, UBQLN1, UBQLN4, ULK1, ULK2, ULK3, USP10, USP13, USP30, USP33, UVRAG, VAMP8, VCP, VDAC1, VMP1, VPS11, VPS13A, VPS16, VPS18, VPS25, VPS28, VPS33A, VPS33B, VPS36, VPS37A, VPS37B, VPS37C, VPS37D, VPS39, VPS41, VPS4A, VPS4B, VTA1, VTI1A, VTI1B, WDFY3, WDR24, WIPI1, WIPI2, XBP1, ZFYVE1, ZKSCAN3

Column: 41531_2019_76_MOESM7_ESM.xlsx-GeneLists-Lysosome
Caption: Data Set 6
Genes (414): ABCA2, ABCA3, ABCA5, ABCB9, ABCC10, ACP2, ACP3, ACP5, ADA, ADA2, ADAM8, ADRB2, AGA, AHNAK, ALDOB, ANKFY1, ANKRD27, ANPEP, ANXA11, AP1B1, AP1G1, AP1M1, AP1M2, AP1S1, AP1S3, AP3B1, AP3B2, AP3D1, AP3M1, AP3M2, AP3S1, AP3S2, AP4B1, AP4E1, AP4M1, AP4S1, AP5Z1, AQP2, ARF1, ARL8A, ARL8B, ARRB1, ARSA, ARSB, ARSG, ASAH1, ASS1, ATP11A, ATP13A2, ATP6V0A1, ATP6V0A2, ATP6V0A4, ATP6V0B, ATP6V0C, ATP6V0D1, ATP6V0D2, ATP6V1A, ATP6V1B1, ATP6V1B2, ATP6V1C1, ATP6V1C2, ATP6V1D, ATP6V1E1, ATP6V1F, ATP6V1G1, ATP6V1H, AZU1, BCL10, BLOC1S1, BTD, CAT, CCKAR, CCZ1, CCZ1B, CD164, CD1B, CD1D, CD1E, CD63, CD68, CD74, CHID1, CHIT1, CLCN6, CLCN7, CLN3, CLN5, CLTA, CLTB, CLTC, CLTCL1, CLU, COA7, COL6A1, CP, CPQ, CPVL, CREG1, CST3, CST7, CTBS, CTNS, CTSA, CTSB, CTSC, CTSD, CTSE, CTSF, CTSG, CTSH, CTSK, CTSL, CTSO, CTSS, CTSV, CTSW, CTSZ, CUBN, CXCR2, CYB561A3, DAGLB, DEPDC5, DNAJC13, DNAJC5, DNAJC6, DNASE1, DNASE2, DNASE2B, DNM2, DOC2A, DPP4, DPP7, DRAM1, DRAM2, ECE1, EGF, ELANE, ENPEP, ENPP1, ENTPD4, EPDR1, EVA1A, FGFR3, FLOT1, FLOT2, FNBP1, FUCA1, FUCA2, GAA, GABARAP, GALC, GALNS, GBA1, GC, GDAP2, GGA1, GGA2, GGA3, GGH, GJA1, GLB1, GLMP, GM2A, GNA11, GNAI1, GNAI2, GNAI3, GNAQ, GNB1, GNB2, GNB4, GNPTAB, GNPTG, GNS, GOT1, GPLD1, GPR137, GPR137B, GRN, GUSB, HEXA, HEXB, HGSNAT, HLA-DMA, HLA-DMB, HLA-DOA, HLA-DOB, HLA-DPA1, HLA-DPB1, HLA-DQA1, HLA-DQA2, HLA-DQB1, HLA-DQB2, HLA-DRA, HLA-DRB1, HLA-DRB5, HPS1, HPS4, HPSE, HSPA8, HYAL1, HYAL2, HYAL3, IDUA, IFI30, IGF2R, IL4I1, ITM2C, KCNE1, KCNE2, LAMP1, LAMP3, LAMTOR1, LAMTOR2, LAPTM4A, LAPTM4B, LAPTM5, LDLR, LGMN, LHCGR, LIPA, LITAF, LMBRD1, LNPEP, LRBA, LRP1, LRP2, M6PR, MAN2B1, MAN2B2, MANBA, MARCHF1, MARCHF2, MARCHF3, MARCHF8, MARCHF9, MCOLN1, MCOLN2, MCOLN3, MEAK7, MFSD1, MFSD12, MFSD8, MIOS, MMD, MON1B, MPO, MTOR, MYL11, MYO7A, NAAA, NAGA, NAGLU, NAGPA, NAPA, NAPG, NAPSA, NBR1, NCSTN, NEU1, NEU4, NPC1, NPC2, NPPA, NSF, OCA2, OSTM1, P2RX4, P2RY2, PCSK9, PCYOX1, PEBP4, PGAP6, PI4K2A, PIP4P1, PIP4P2, PLA2G15, PLA2G4E, PLA2G4F, PLBD1, PLBD2, PLD1, PLD3, PLEKHF1, PLOD1, PNPLA7, PON2, PPT1, PPT2, PRCP, PRDX6, PRF1, PRTN3, PSAP, PSAPL1, PSEN1, PSEN2, PTGDS, RAB14, RAB27A, RAB2A, RAB5C, RAB7A, RAMP2, RAMP3, RDH14, RILP, RMC1, RNASE1, RNASE2, RNASE6, RNASET2, RNF13, RNF152, RPTOR, RRAGA, RRAGC, RRAGD, RUBCN, SCARB1, SCARB2, SCPEP1, SERINC2, SFTPB, SFTPD, SGSH, SH3GL2, SIAE, SIDT2, SLC11A1, SLC11A2, SLC12A4, SLC15A3, SLC15A4, SLC17A5, SLC26A11, SLC29A3, SLC2A13, SLC2A8, SLC30A2, SLC35F6, SLC36A1, SLC37A3, SLC44A2, SLC48A1, SMCR8, SMPD1, SMPD4, SMPDL3A, SNAP23, SNX16, SORT1, SPACA3, SPG11, SPHK2, SPNS1, SPPL2A, SRGN, STARD3, STARD3NL, STX3, STX7, STXBP2, SUMF1, TCIRG1, TIAL1, TLR3, TLR9, TM9SF1, TMBIM1, TMEM127, TMEM175, TMEM192, TMEM63A, TMEM74, TMEM9, TMEM92, TMEM97, TOM1L1, TPCN1, TPCN2, TPP1, TRIM23, TRIP10, TSPAN1, TSPAN8, TXNDC5, TYR, UBA52, UNC13D, UNC93B1, USP4, USP5, USP6, UVRAG, VAMP4, VASN, VMA22, VPS11, VPS16, VPS18, VPS33A, VPS33B, VPS35, VPS36, VPS39, VPS41, VPS4B, WDR11, WDR41, WDR48, ZFYVE26, ZNRF1, ZNRF2

Column: 41531_2019_76_MOESM7_ESM.xlsx-GeneLists-Mitochondria
Caption: Data Set 6
Genes (1100): AADAT, AARS2, AASS, ABAT, ABCA13, ABCA9, ABCB10, ABCB6, ABCB8, ABCB9, ABCD2, ABCD3, ABCF2, ABHD10, ABHD11, ACAA1, ACAA2, ACACA, ACACB, ACAD10, ACAD11, ACAD8, ACAD9, ACADL, ACADM, ACADS, ACADSB, ACADVL, ACAT1, ACCS, ACLY, ACO1, ACO2, ACOT13, ACOT2, ACOT7, ACOX1, ACOX3, ACP6, ACSF2, ACSF3, ACSL1, ACSL6, ACSM1, ACSM2A, ACSM3, ACSM5, ACSS1, ACSS3, ACYP2, ADCK1, ADCK2, ADCK5, ADHFE1, AFG1L, AFG3L2, AGK, AGMAT, AGPAT5, AGR2, AGXT, AGXT2, AHCYL1, AIFM2, AIFM3, AK2, AK3, AK4, AKAP1, AKAP10, AKR1B10, AKR7A2, ALAS1, ALDH18A1, ALDH1B1, ALDH1L1, ALDH1L2, ALDH2, ALDH3A2, ALDH4A1, ALDH5A1, ALDH6A1, ALDH7A1, ALDH9A1, ALKBH1, ALKBH3, ALKBH7, AMACR, AMT, ANGEL2, ARF5, ARG2, ARL2, ARMC10, ARMS2, ASAH2, ATAD1, ATAD3A, ATAD3B, ATIC, ATP10D, ATP23, ATP5F1A, ATP5F1B, ATP5F1C, ATP5F1D, ATP5F1E, ATP5IF1, ATP5MC1, ATP5MC2, ATP5MC3, ATP5ME, ATP5MF, ATP5MF-PTCD1, ATP5MG, ATP5MJ, ATP5MK, ATP5PB, ATP5PD, ATP5PF, ATP5PO, ATPAF1, ATPAF2, ATXN2, AUH, AURKAIP1, BAD, BAK1, BAX, BCAT2, BCKDHA, BCKDHB, BCKDK, BCL2, BCL2L1, BCL2L13, BCL2L2, BCS1L, BDH1, BID, BLOC1S1, BLTP2, BNIP3, BNIP3L, BOLA1, BOLA3, BPHL, C15orf40, C15orf61, C1QBP, C2orf69, C5orf63, C6orf136, C8orf82, CA5A, CARS2, CASP8, CAT, CBR3, CBR4, CCDC127, CCDC51, CCDC90B, CCT7, CDC25C, CEP89, CHCHD1, CHCHD10, CHCHD2, CHCHD3, CHCHD4, CHCHD5, CHCHD6, CHCHD7, CHDH, CHPT1, CISD1, CISD2, CISD3, CKMT1A, CKMT1B, CKMT2, CLIC4, CLPB, CLPP, CLPX, CLYBL, CMC1, CMC2, CMPK2, COA1, COA3, COA4, COA5, COA6, COA7, COA8, COASY, COMT, COMTD1, COQ10A, COQ10B, COQ2, COQ3, COQ4, COQ5, COQ6, COQ7, COQ8A, COQ8B, COQ9, COX10, COX11, COX14, COX15, COX16, COX17, COX18, COX19, COX20, COX4I1, COX4I2, COX5A, COX5B, COX6A1, COX6A2, COX6B1, COX6B2, COX6C, COX7A1, COX7A2, COX7A2L, COX7C, COX8A, COX8C, COXFA4, COXFA4L3, CPOX, CPS1, CPT1A, CPT1B, CPT1C, CPT2, CRAT, CRLS1, CROT, CRY1, CRYZ, CS, CYB5A, CYB5B, CYB5R2, CYB5R3, CYC1, CYCS, CYP11A1, CYP11B2, CYP24A1, CYP27A1, CYP27B1, D2HGDH, DAP3, DARS2, DBI, DBT, DCAKD, DCXR, DDAH1, DDX28, DECR1, DELE1, DEPP1, DGLUCY, DGUOK, DHCR24, DHODH, DHRS1, DHRS4, DHRS7B, DHTKD1, DHX30, DIABLO, DLAT, DLD, DLST, DMAC2, DMAC2L, DMGDH, DMPK, DNA2, DNAJA3, DNAJC11, DNAJC15, DNAJC19, DNAJC28, DNAJC30, DNAJC4, DNLZ, DNM1L, DTYMK, DUS2, DUSP26, DUT, EARS2, ECH1, ECHDC1, ECHDC2, ECHDC3, ECHS1, ECI1, ECI2, ECSIT, EEFSEC, EFHD1, EHHADH, ELAC2, EMC2, ENDOG, EPHX2, ERAL1, ETFA, ETFB, ETFDH, ETFRF1, ETHE1, EXOG, FABP1, FAHD1, FAHD2A, FAM162A, FAM185A, FARS2, FASN, FASTK, FASTKD1, FASTKD2, FASTKD3, FASTKD4, FASTKD5, FBXL4, FDPS, FDX1, FDX2, FDXR, FECH, FH, FHIT, FIS1, FKBP10, FKBP8, FLAD1, FOXRED1, FPGS, FTH1, FTMT, FXN, GADD45GIP1, GAPDH, GATB, GATC, GATD3, GATM, GCAT, GCDH, GCSH, GDAP1, GFER, GFM1, GFM2, GHITM, GLDC, GLOD4, GLRX2, GLRX5, GLS, GLS2, GLUD1, GLYAT, GLYCTK, GNG5, GOLPH3, GOT2, GPAM, GPD2, GPI, GPT2, GPX1, GPX4, GRHPR, GRPEL1, GRPEL2, GRSF1, GSR, GSTK1, GSTO1, GSTZ1, GTPBP10, GTPBP3, GUF1, GUK1, HADH, HADHA, HADHB, HAGH, HAO2, HARS2, HDHD3, HDHD5, HEBP1, HEMK1, HIBADH, HIBCH, HIGD1A, HIGD2A, HINT1, HINT2, HINT3, HK1, HK2, HMBS, HMGCL, HMGCS2, HOGA1, HSCB, HSD17B4, HSD17B8, HSDL1, HSDL2, HSPA9, HSPB7, HSPD1, HSPE1, HTATIP2, HTRA2, IARS2, IBA57, IDE, IDH1, IDH2, IDH3A, IDH3B, IDI1, IFI27, IMMP1L, IMMP2L, IMMT, ISCA1, ISCA2, ISCU, ISOC2, IVD, KARS1, KGD4, KIF1B, KMO, KRT5, KYAT3, L2HGDH, LACTB, LACTB2, LAMC1, LAP3, LARS2, LDHAL6B, LDHB, LDHD, LETM1, LETM2, LETMD1, LIAS, LIPT1, LIPT2, LONP1, LONP2, LRPPRC, LYPLA1, LYPLAL1, LYRM1, LYRM2, LYRM4, LYRM7, LYRM9, MACROD1, MALSU1, MARCHF5, MARS2, MAVS, MCAT, MCCC1, MCCC2, MCEE, MCRIP2, MCU, MCUB, MCUR1, MDH1, MDH2, ME1, ME2, ME3, MECR, METAP1D, METTL15, METTL17, METTL5, METTL8, MFF, MFN1, MFN2, MGARP, MGME1, MGST1, MGST3, MICOS10, MICOS13, MICU1, MICU2, MIEF1, MIMS1, MIMS2, MIPEP, MISO1, MIX23, MLH1, MLYCD, MMAB, MMACHC, MMADHC, MMUT, MOCS1, MPC1, MPC2, MPST, MPV17, MPV17L, MPV17L2, MRM1, MRM2, MRM3, MRPL1, MRPL10, MRPL11, MRPL12, MRPL13, MRPL14, MRPL15, MRPL16, MRPL17, MRPL18, MRPL19, MRPL2, MRPL20, MRPL21, MRPL22, MRPL23, MRPL24, MRPL27, MRPL28, MRPL3, MRPL30, MRPL32, MRPL33, MRPL34, MRPL35, MRPL36, MRPL37, MRPL38, MRPL39, MRPL4, MRPL40, MRPL41, MRPL42, MRPL43, MRPL44, MRPL45, MRPL46, MRPL47, MRPL48, MRPL49, MRPL50, MRPL51, MRPL52, MRPL53, MRPL54, MRPL55, MRPL57, MRPL58, MRPL9, MRPS10, MRPS11, MRPS12, MRPS14, MRPS15, MRPS16, MRPS17, MRPS18A, MRPS18B, MRPS18C, MRPS2, MRPS21, MRPS22, MRPS23, MRPS24, MRPS25, MRPS26, MRPS27, MRPS28, MRPS30, MRPS31, MRPS33, MRPS34, MRPS35, MRPS5, MRPS6, MRPS7, MRPS9, MRRF, MRS2, MSRA, MSRB2, MSRB3, MTARC1, MTARC2, MTCH1, MTCH2, MTERF1, MTERF2, MTERF3, MTERF4, MTFMT, MTFP1, MTFR1, MTFR1L, MTG1, MTG2, MTHFD1, MTHFD1L, MTHFD2, MTHFD2L, MTHFS, MTIF2, MTIF3, MTO1, MTPAP, MTRES1, MTRF1, MTRF1L, MTRFR, MTX1, MTX2, MUL1, MUTYH, MYG1, NADK2, NAGS, NARS2, NAXD, NAXE, NBR1, NCEH1, NCOA4, NDUFA10, NDUFA11, NDUFA12, NDUFA13, NDUFA2, NDUFA3, NDUFA5, NDUFA6, NDUFA7, NDUFA8, NDUFA9, NDUFAB1, NDUFAF1, NDUFAF2, NDUFAF3, NDUFAF4, NDUFAF5, NDUFAF6, NDUFAF7, NDUFAF8, NDUFB1, NDUFB10, NDUFB2, NDUFB3, NDUFB4, NDUFB5, NDUFB6, NDUFB7, NDUFB8, NDUFB9, NDUFC1, NDUFC2, NDUFS1, NDUFS2, NDUFS3, NDUFS4, NDUFS5, NDUFS6, NDUFS7, NDUFS8, NDUFV1, NDUFV2, NDUFV3, NEU4, NFS1, NFU1, NGRN, NIF3L1, NIPSNAP1, NIPSNAP2, NIPSNAP3A, NIPSNAP3B, NIT1, NIT2, NLN, NLRX1, NME3, NME4, NME6, NMNAT3, NNT, NOA1, NRDC, NSUN3, NSUN4, NT5C, NT5DC2, NT5DC3, NT5M, NTHL1, NUBPL, NUCB2, NUDT13, NUDT19, NUDT2, NUDT5, NUDT6, NUDT8, NUDT9, OAT, OBSCN, OCIAD1, OCIAD2, OGDH, OGDHL, OGG1, OMA1, OPA1, OPA3, OSBPL1A, OSGEPL1, OXA1L, OXCT1, OXLD1, OXNAD1, OXR1, OXSM, P4HB, PACSIN2, PAICS, PAK5, PAM16, PANK2, PARK7, PARL, PARS2, PC, PCBD2, PCCA, PCCB, PCK2, PDE12, PDF, PDHA2, PDHB, PDHX, PDK1, PDK2, PDK4, PDP1, PDP2, PDPR, PDSS1, PDSS2, PET100, PET117, PEX11B, PGAM5, PGS1, PHB1, PHB2, PHYH, PI4KA, PICK1, PIF1, PINK1, PISD, PITRM1, PKLR, PLGRKT, PLPBP, PMAIP1, PMPCA, PMPCB, PNPLA8, PNPO, PNPT1, POLDIP2, POLG, POLG2, POLRMT, PPA2, PPIF, PPM1K, PPOX, PPTC7, PPWD1, PRDX2, PRDX3, PRDX5, PRDX6, PRELID1, PRELID2, PRELID3A, PRELID3B, PREPL, PRODH, PRODH2, PRORP, PRSS35, PRXL2A, PSMA6, PSTK, PTCD1, PTCD2, PTCD3, PTGES2, PTGR3, PTPMT1, PTPN4, PTRH1, PTRH2, PTS, PUS1, PUSL1, PXMP2, PXMP4, PYCR1, PYCR2, PYURF, QDPR, QRSL1, QTRT1, RAB11FIP5, RAB24, RAB32, RAB35, RAB5IF, RARS1, RARS2, RBFA, RCC1L, RCN2, RDH11, RDH13, RDH14, RECQL4, REXO2, RFK, RHOT1, RHOT2, RIDA, RMDN1, RMDN3, RMND1, RNASEH1, ROMO1, RPIA, RPL10A, RPL34, RPL35A, RPS14, RPS15A, RPS18, RPUSD3, RPUSD4, RSAD1, RTN4IP1, SAMM50, SARDH, SARS2, SCCPDH, SCO1, SCO2, SCP2, SDHA, SDHAF1, SDHAF2, SDHAF3, SDHAF4, SDHB, SDHC, SDHD, SDR39U1, SDSL, SECISBP2, SELENOO, SEPTIN4, SERAC1, SERHL2, SETD9, SFXN1, SFXN2, SFXN3, SFXN4, SFXN5, SHMT1, SHMT2, SIRT3, SIRT4, SIRT5, SLC16A1, SLC16A11, SLC16A7, SLC22A4, SLC25A1, SLC25A10, SLC25A11, SLC25A12, SLC25A13, SLC25A15, SLC25A16, SLC25A17, SLC25A18, SLC25A19, SLC25A20, SLC25A21, SLC25A22, SLC25A23, SLC25A24, SLC25A25, SLC25A26, SLC25A27, SLC25A28, SLC25A29, SLC25A3, SLC25A30, SLC25A31, SLC25A32, SLC25A33, SLC25A34, SLC25A35, SLC25A36, SLC25A37, SLC25A38, SLC25A39, SLC25A4, SLC25A40, SLC25A41, SLC25A42, SLC25A44, SLC25A45, SLC25A46, SLC25A47, SLC25A48, SLC25A51, SLC30A6, SLC30A9, SLC37A4, SLIRP, SMDT1, SNAP29, SND1, SOD1, SOD2, SPATA19, SPATA20, SPG7, SPR, SPRYD4, SPTLC2, SQOR, SSBP1, STAR, STARD7, STOM, STOML1, STOML2, STX17, SUCLA2, SUCLG1, SUCLG2, SUGCT, SUOX, SUPV3L1, SURF1, SYNJ2BP, TACO1, TAMM41, TARS1, TARS2, TCAIM, TCHP, TCIRG1, TDRKH, TEFM, TFAM, TFB1M, TFB2M, THEM4, THG1L, THNSL1, TIMCC, TIMM10, TIMM10B, TIMM13, TIMM17A, TIMM21, TIMM22, TIMM23, TIMM29, TIMM44, TIMM50, TIMM8B, TIMM9, TIMMDC1, TK2, TKT, TMBIM4, TMEM11, TMEM126A, TMEM126B, TMEM143, TMEM14C, TMEM177, TMEM186, TMEM205, TMEM65, TMEM70, TOMM20, TOMM22, TOMM34, TOMM40, TOMM40L, TOMM5, TOMM6, TOMM7, TOMM70, TOP1MT, TOP3A, TPI1, TRAP1, TRIAP1, TRIT1, TRMT1, TRMT10C, TRMT11, TRMT61B, TRMU, TRNT1, TRUB2, TSFM, TSPO, TST, TSTD1, TTC19, TUBB3, TUFM, TXN2, TXNDC12, TXNRD1, TXNRD2, TYSND1, UCP1, UCP2, UCP3, UNG, UQCC1, UQCC2, UQCC4, UQCR10, UQCR11, UQCRB, UQCRC1, UQCRC2, UQCRFS1, UQCRH, UQCRQ, VARS2, VDAC1, VDAC2, VDAC3, VWA8, WARS2, WDR81, XPNPEP3, YARS2, YBEY, YME1L1
